Paper: PMC8767880
Source: Rummagene, which extracts columns of genes from supplementary tables. Genes are given as human symbols even where the study used another organism, and not in the table's order.

Column: jiab568_suppl_supplementary_material.docx-2-
Caption: and 19 moderate. This categorization was consistent with the severity separation in the NEWS (**Supplementary Figure 1**)  Click here for additional data file
Genes (16): IL18R1, MCEMP1, ZNF703, TGFBI, TPPP3, MS4A14, SLC51A, PID1, CLEC10A, ZDHHC19, NR4A1, CD4, CSF1R, SOCS3, CDKN1C, NEURL1
